Paper: PMC9800255 (part 2 of 2)
Source: Rummagene, which extracts columns of genes from supplementary tables. Genes are given as human symbols even where the study used another organism, and not in the table's order.

Column: mmc2.xlsx-Cluster6-gene
Genes (26): RPS15A, GPX4, HLA-E, RPL10, TPM4, NDUFA1, GIMAP7, HLA-A, ARHGDIB, RPS29, MBP, ACTB, RPL36, FAU, NTAN1, FTL, TNFSF10, RPS21, NDUFB8, PPDPF, TXNIP, ARPC1B, CFLAR, RPL41, RPL30, IL32

Column: mmc2.xlsx-Cluster7-gene
Genes (26): YPEL3, RNF213, PTPN7, RAB11FIP1, PPDPF, HLA-DQB1, TNFSF10, IL2RB, SRGN, PKM, KPNB1, IL2RA, RPS21, PSMD2, RPL41, MRPL54, SRM, CAMLG, IL5, PGAM1, MT-ND4, HNRNPM, CCND2, FTL, HSPA8, GATA3

Column: mmc3.xlsx-HIV_neg_Cluster0-gene
Caption: differential expression testing on putative HIV+ and putative HIV- cells separately for each cluster (**Data S2**)  Data S2. Gene transcriptome in the HIV+ and HIV- cells in all clusters of CD4+ T cell model of HIV latency, related to Figure 7The primary CD4+ T cell model of latency was treated with or without 20 μM HA15. Putative HIV+ vs HIV- cells was determined by the expression status of HIV tat and rev in which tat+/rev+ represented HIV+ cells whereas tat-/rev- represented HIV- cells. FDR < 0.05 was considered significant
Genes (678): TOR2A, ARPC5, SIRT2, MZB1, GIMAP6, SPTBN1, RPS21, MRPL33, DYNLL1, RPL11, CLDND1, RGL4, JUN, C12orf76, SLC25A6, NUCB2, RPL12, UPF2, SLC16A7, CD164, MAP3K8, ECHDC1, SUMO1, SACM1L, UBXN1, GIMAP8, RPL32, MAST4, ENO1, HLA-E, NAP1L1, GPR171, LTB, PHB2, GBP1, TLE3, EIF4E, CASP8AP2, CCDC9, HLA-DRA, ETS1, RPL36, HLA-DPA1, RPS16, TTC14, AEBP2, STAT3, SMARCA2, ARHGAP4, SNX6, NDUFV2, SRSF3, COQ8B, PDCD4, MT-CO3, SAMSN1, PARP6, CHMP2A, GPX4, ARPC4, TLE5, RNF149, XAF1, COQ2, RPL18A, MT2A, TXNIP, CDC42, PMF1, MIDN, C12orf57, CD3D, MYH9, AKNA, SEC22B, UBL5, BAZ1B, STK17B, ANXA2, ATXN7, MYL12A, H2AC20, RPL37, H1-10, RPS15, REXO2, RPS15A, CFL2, TMEM141, TNFSF10, CITED2, CD7, TPM4, ZBED5, RPLP2, PSME2, DUSP5, MRPL54, BZW1, NHERF1, CCDC32, IFI16, DNAJC15, SSBP4, ARHGAP30, ZNF706, PARK7, APOBEC3C, ZNF37A, KDM5B, AGPAT1, PARP9, NCK2, ICAM3, AHNAK, H2AC6, SLA, TMSB10, TSPAN32, GLRX, RPS7, RPS13, GNAI3, MSH6, GPATCH8, ATP5F1E, CFLAR, RBM25, FNBP1, HNRNPM, RPL39, E2F3, PSME1, RPL15, MBTPS1, NFKBIZ, GPR35, SYNE2, EBPL, RPS5, RPS27A, EEF1B2, NDUFS5, ACAA2, JAK3, ACTN4, TAPBP, NPTX1, ORAI3, ERAP2, PTGER4, YIPF4, RPS20, EWSR1, SMC4, TMSB4X, BRI3, CHURC1, HOPX, RPS10, PPP1R2, EXOC8, NAP1L4, LYSET, EIF3K, DYNC1LI2, EMB, MBNL1, GIMAP7, DIAPH1, RPS28, TMEM123, KLC1, NDUFA2, RPL31, HSPA9, PLP2, SLTM, CD69, RPL41, ACAP1, COXFA4, TBC1D2B, RAP1GAP2, SATB1, RPS14, TSTD1, S100A6, STX12, APOL6, GIMAP2, NDUFA1, SBNO2, RPL9, C11orf58, STARD3NL, HNRNPK, ARAP1, MFHAS1, ARAP2, SRP14, RPS24, IL2RA, SEC23IP, CCDC107, SAMD9, BAZ1A, FKBP3, UBA52, ACTR3, SRSF2, ZC3HAV1, SH3GLB1, WDR41, ABRACL, TERF1, CDC42SE2, NUCB1, MT-ND4L, CSDE1, AAK1, LRP5, TMED10, MVP, UQCR11, CFL1, CD99, MYLIP, RPS19, TRIM22, PTPN6, SH3BP2, FKBP1A, NUP50, RCL1, IRX3, HDGFL3, KLF13, MT-ND4, MIS18A, SASH3, OSBPL8, TSN, ARPC2, ETFA, IFITM1, MT-ND5, IER3, MED4, SMC1A, PREX1, HLA-DQB1, MYC, GZMA, CLIP1, ADD1, ARLN, LNPEP, GLIPR1, RAB1B, PPA1, TOMM20, RCAN2, RPS18, ODAPH, LY96, DPY19L1, GIMAP4, YWHAB, PDLIM2, RESF1, TESPA1, RPL13A, ANXA1, BCL3, SSR2, DDX5, SP110, PTPRJ, GPR183, TOMM7, MYL6, SH3BGRL, UBE2L3, RPL13, RGS9, DCAF11, BATF, RPLP0, UBASH3A, MRPL57, RYBP, RAC2, WAS, ELOB, CISH, RPS23, PPIA, TACC3, RPS12, BTLA, RPL27A, SMARCC1, BRK1, EPSTI1, RPL27, BIN2, CDC5L, RPL30, MX1, CXCR6, SELENOW, ITPRIPL2, RPS6KA5, ANKRD11, RPL14, CSTF3, TRA2A, CRBN, GSTO1, PSMD13, POMP, FAU, SET, CD53, TPM3, CD3G, DAP3, CLSTN1, CLEC2B, AIM2, NPC2, LDHB, UBB, GIMAP1, ZNF414, CLU, CYLD, IKBKE, SLC25A26, BCL11B, DCAF7, TPT1, H2AJ, TANK, MSL3, DPF3, POLR2D, FAM162A, GMFG, F5, RPLP1, CRIP1, SYTL3, HSP90AA1, ERH, HMGB1, SORL1, IKZF1, EIF1, YIPF3, CD226, RPS6, ALOX5AP, RPL26, SYTL1, RPL34, HSPA8, IL17RA, MAP3K5, APRT, SLFN5, WDR13, RNF213, IL2RB, CCNI, ETV6, HLA-DPB1, COX14, TMED2, SEPTIN6, ACTR2, ARID4B, NDUFB8, SNRPF, RHOH, APOL3, RPS25, TUBA4A, IL32, TMEM273, IMPDH1, ATF2, EID1, HLA-DQA1, PPP1R35, GLG1, ROPN1L, ACYP1, SH3BP5, UBC, RPS3A, CDK12, SELENOM, IL5, CYBA, HSPH1, PPDPF, SSNA1, MT-ATP6, AP3M2, RPL35A, RPL37A, MBNL2, TXNDC17, C1orf21, SRGN, DNAJC8, TIAM1, FTH1, GNG2, RPL28, UBE2I, MSN, NQO2, FLOT1, CCNY, TEX264, GIMAP5, CHMP7, CD2, GSDMD, GNAS, NAA20, SOS1, HLA-A, ADAM10, TES, IFI35, NDUFC1, RPL5, ARHGEF6, KCMF1, TMEM154, GZMB, LGALS3BP, ZNF407, NCKAP1L, AKAP13, RPS2, HNRNPA2B1, B2M, HPGD, CKLF, KLF6, FURIN, MT-CYB, UTRN, TM9SF2, SLC38A5, ZNRD2, TOB2, ARHGAP25, SMAP2, PFN1, CHLSN, IL4R, CST7, CNP, MRPS6, HLA-DRB5, NMI, CDC25B, LRRN3, IFNAR1, DCXR, SUB1, SNX20, GNA15, VEGFB, NBEAL2, ARHGDIB, NDUFA12, RASGRP1, BECN1, ATP2B4, EDF1, LEPROTL1, ODC1, ACTB, ABHD17A, RAD9A, RPL18, RPL19, HNRNPA1, DDB2, MT-ND1, PHPT1, TMA7, SRSF5, RUNX1, POLR2L, BTBD6, DDX6, SCAND1, SERF2, CD40LG, MYD88, RPL10, PIK3R1, SOCS3, NKTR, RPS11, CTSA, PTPRC, NPM1, SP140L, CD96, ITPR2, TPRG1, VIM, CAMLG, TRIR, FGD3, NCOR2, ESYT1, MT-CO2, STIM1, YTHDF2, PGK1, SH3KBP1, SH2D1A, GZMM, ADAM19, TMEM50A, CRACR2A, DYRK2, MXD1, FUS, ATP5IF1, MXD4, GLO1, RPS8, CTNNA1, GAB3, DBI, PTPN13, RAP2B, APOL2, CHD4, GBP5, XRCC6, ATP5PD, LCK, MOB3A, ORC3, NDUFA13, RPS3, GALT, AATF, USP15, PSMB1, PTS, MICOS10, H3-3A, HAPLN3, RPS27, IL21R, CSGALNACT1, DUSP6, CXCR4, GBP4, ZFP36, PSMD9, SLC2A4RG, ZNRF1, TMEM65, NACA, PCNX4, CRIP2, RBM38, LCP1, RPL8, NAPG, RACK1, STAT1, MRPL13, TC2N, MANF, GPSM3, ERO1A, TECPR1, XBP1, UGP2, C11orf21, CYBC1, PRP4K, UGCG, COPS9, FAM184A, TENT4B, OXSR1, PHKG2, HIC1, CFH, ANAPC15, SLC25A5, MIF, BICDL1, PIM1, PNP, HELB, CHPT1, TSPYL1, PCBP2, TRABD2A, GSK3B, BST2, SYNRG, MT-ND3, RPS9, PSMB3, LSM7, HLA-F, LUZP1, RAB10, ATF4, S100A11, PTGER2, C15orf61, PKM, LDHA, FBXW5, XRN2, RPS4X, MT-ND6, DENR, IFI6, ERCC3, CENPX, TOP2B, RASSF5, EEF1D, PDE7A, SLC3A2, NDUFA11, EIF4A2, PLAAT4, NUP153, PTP4A2, CYSLTR1, DEK, GUK1, RPL38, ANKRD35, NDUFC2, MLKL, RPL7A, FBLN5, GPRIN3, ARPC3, NCBP1, PDRG1, TIMP1, TNF, GPR18, RPL23A, FTL, DLD, CCR1, FBXO32, PCSK7, GLS, RPS29, KLF2, TMEM134, P2RY8, KCNAB2

Column: mmc3.xlsx-HIV_neg_Cluster1-gene
Genes (524): MOV10, TMEM123, SOCS3, GZMM, ATP5F1E, EWSR1, MVD, MIDN, ATP2B4, SC5D, MYLIP, IFITM1, GALNT6, EEF1D, TMSB10, ACTN4, ACTR3, ADGRE1, ADAM19, RAB11FIP1, TOMM40, RPL37A, RPL38, OXA1L, CENPX, DDX23, ANKRD35, ARPC3, SLC2A4RG, PSD4, IL18RAP, HSD17B12, SESN1, PSMD7, LEMD2, POMP, FAU, SNRPB2, RRBP1, CRACR2A, ACLY, SEPTIN6, BAZ1A, CITED2, RCAN2, RPL32, PTPRJ, CAPZB, RPL14, JAK3, ALOX5AP, TFRC, RPS7, SLC5A3, HIPK2, BAX, DNTTIP2, RPS23, ATP1B1, ERP29, ANKRD11, YPEL3, CYRIB, FUBP1, DNAJB6, WAS, GPR35, FBXW7, TMEM131L, MOSPD3, RPLP2, MRPL50, TSTD1, MT-ND4, SURF4, MT-CYB, TRUB1, NMI, MAF1, GCHFR, RPL34, LPCAT3, MVP, MT2A, POLR2L, PRKX, MT-ND5, ARPC1B, PAN3, TNFRSF8, LYRM9, SLC27A2, SON, ACIN1, RPS27A, CCNB1IP1, SBNO2, MT-CO1, IQGAP2, CDKN2D, RPL8, RPS28, CD7, ITGA4, DDIT4, KLF13, DUSP5, ARHGEF6, H4C3, MIIP, SH3KBP1, DBI, PA2G4, IL17RA, RPL26, SH3BP5, FKBP1A, RNF213, CSF1, GNB2, SPINK2, TPM4, LRRN3, EIF3E, VEGFB, RASA2, MAST4, APOL6, ARPC2, RPS11, BCL3, ARF6, SOS1, PIGL, NKG7, RPS8, CAB39, RPS13, RPL24, MT-ND1, CDK6, SNW1, CD37, GOLGA8B, HSP90AA1, G3BP2, RAB7A, RPS15, RPL30, ZNF655, SMAP1, RASGRP1, NDUFS1, RPS3, SLC16A7, ROMO1, ARHGDIA, RPS21, GALNT10, HDAC5, APH1A, DOCK9, RPS9, SYNCRIP, SIPA1L1, EZR, ANXA1, LITAF, IFT57, NPM1, CLIP1, RPL23A, TPT1, TUBA1A, CEP20, RAB1B, NFATC2, NCOR2, EIF3F, FURIN, TNFSF10, ITPRIPL1, RPL23, E2F3, RPL41, EIF1, TLN1, STARD9, SLC35E1, RPS2, PIK3R1, PDE12, MMD, KPNA6, RPS25, PHLDA1, LPIN1, SMARCA5, IL4R, LY9, CAP1, RPS27, TOMM7, NFKBIZ, RPS24, TGOLN2, CYBC1, ZBTB7B, ACTB, MICOS10, FRMD4B, TEX264, ZFP36L1, UBALD2, RPL9, TRIM44, ACAA2, AKAP8, CDV3, CLIC1, MSI2, CCDC91, CTSC, ATP5MF, HLA-DPB1, RPL18A, C17orf75, TLE3, MBNL1, TESPA1, HNRNPA2B1, PAGR1, TRAF3IP3, SHISA5, EMP1, CLU, VPS4B, YWHAZ, ZC3H4, PSME2, RPL7A, LPXN, MAP3K5, CITED4, MSN, HTATSF1, IFI16, TIPE1, CCND3, RGL4, PGK1, TIAM1, RPS16, GRAMD1B, LDLR, TMSB4X, GZMB, RPL3, COX5B, RPL19, STK4, COXFA4L3, RPS5, LTB, RPS29, RAB8A, ARPC5, MIB1, SVIP, SLC66A3, ITM2C, LTBP3, SNRNP70, AHNAK, RPLP1, AKNA, ANAPC15, TPRG1, SLC17A5, PTPN6, GSDMD, ZFAND2B, FKBP11, HLA-C, ADAM10, MOB1B, BHLHE40, RPL12, IFNG, SERINC5, DIAPH1, HLA-F, SLC1A5, UBE2L3, LCP1, SERF2, HNRNPM, RAC2, ERGIC1, PTP4A2, ZFP36L2, SELENOF, BTG1, PRP4K, SP100, PRRC2B, GZMA, HSPA8, TRIM56, PSMB3, INSIG1, XRCC6, BICDL1, EVA1B, NT5E, SEPTIN2, KLF2, SLC39A10, DNPH1, PHPT1, MALT1, NACA, PLAAT4, CTLA4, IL32, BMF, ELOB, ATP8B4, ATP5MJ, RNASET2, ARHGDIB, NIBAN1, RPL31, MT-ND4L, IARS1, PIM2, UBB, TIPARP, NOLC1, DUSP23, NTAN1, NOTCH2, GNA15, SELENOH, MAN1A1, MOB3A, RESF1, PDE4DIP, TPM3, HLA-DQB1, COQ2, DPP4, EEF1A1, ABHD17A, TIMP1, CFH, MT-ND6, FERMT3, CWC25, RBM25, KDSR, NFIL3, HSPD1, C12orf57, ABHD14B, BTF3, PNRC1, ZNF33B, PARP9, MT-ATP6, MT-CO3, APOLD1, MZT2B, CLDND1, SPTBN1, JUND, MT-CO2, RPS19, ZC3H18, EIF2S1, CTR9, PXN, HOPX, SRGAP2B, RPL13, CFL1, ERO1A, CAMK1, RPS12, PPP1CA, MCRIP2, SEL1L3, MZB1, HSPE1, RPL11, TXLNA, SSBP4, HIPK1, PSMB8, MAPK11, IL18R1, RPS18, RPS6, COX7A2L, GLG1, MYD88, HLA-A, ARID3B, GOSR2, RPL39, RPL5, EEF1B2, GBP2, RPL35A, YWHAE, RAB3GAP1, HLA-E, OSM, RACK1, GPX4, PTPRC, NDUFA1, ARID4B, MYO9B, BACC1, H2BC8, RPL13A, HDAC7, GBP5, SAMHD1, SREBF1, LMNA, ASB2, RBPJ, BATF, POR, VCP, TAPBP, MYL6, DR1, BCL2L1, FTL, H1-10, PKM, HSPH1, YWHAB, FTH1, RPL10, RPS15A, ARHGEF3, SYTL3, PSTPIP1, GUK1, HNRNPA1, DGCR6L, POLR3H, RPS4X, PGAP1, EDEM1, EMB, ENO1, RPL37, TUBA1B, PRRC2C, DUSP6, RPL15, VPS11, OST4, SNX18, DMWD, CAPZA1, SUSD6, GPI, ABHD3, PTPN7, EIF5B, RNF157, UBA52, TOP2B, PDE6D, SEC31B, HLA-DRA, FOXP1, TSPOAP1, ATP13A3, EIF4A2, PPDPF, RPL36, MACF1, MAML2, ABCD2, ARPC4, RUNX3, SLC2A3, SAMSN1, ARPC5L, CEACAM21, FBXO32, CDC42, RPL18, MIF, NOM1, TXNDC17, EDF1, GAPDH, SP110, SRSF3, NIBAN2, HSD3B7, FAF2, CPT1A, RPS3A, MYH9, CAPN2, RPL29, MTHFD2, IRF2, LDHA, ACTR2, CYBA, HLA-B, PNN, RPS14, NEDD9

Column: mmc3.xlsx-HIV_neg_Cluster2-gene
Genes (601): GUK1, RPS3, BLVRB, UBL5, RTP4, RPL32, RPS21, ACTR2, OAS2, TRPC4AP, AGTPBP1, NDUFB7, NFKBIZ, TIAM1, FUS, RPL36, RAD18, RWDD4, FUBP1, SSBP4, BRIX1, TIMP1, SLA2, PSMB4, UQCR10, RBFA, HLA-F, NDUFA5, KAT6B, MFHAS1, ARPC5, PDE3B, CHMP7, MT-CO3, RBM42, RPL9, TXNDC17, CXCR4, KLF13, FIS1, SNX5, ZFP36L2, BUD23, ETS1, PCCB, SSBP1, RFNG, LPIN2, PHF1, PPDPF, GIPC1, SPN, ARPC1B, HEATR5B, FTL, GBP4, SAMD3, NAP1L4, RBM27, CYBA, ENO1, DNAJC17, SH3KBP1, S100A11, RPS20, INPP5D, PTP4A2, EVL, ELOB, TXNIP, HNRNPF, HLA-DPA1, RPS6KA5, ARL6IP5, PSME3, GPSM3, CFL1, PPIA, SNRPF, PRPF38B, MBNL1, ISG15, FOXO3, RCAN2, MT-ND1, HERPUD1, NDUFS5, ATF7IP2, SNRPG, TPM4, RHOT2, MVP, KLF2, MXI1, ACTR3, UBE2L3, ASXL1, RPL37, DOCK2, ACAP1, FRYL, CCNI, SENP7, BCL2, LSM4, ITPA, PSMD6, OAS1, STAT1, AARS1, NDUFC1, ATP5MF, ARLN, SPART, HLA-DQB1, ATF4, RPS6, DBI, RPL30, DDX5, CCAR1, CDC25B, EIF3K, RSAD2, MGAT1, ACTB, RPL38, RBM25, PPP1R11, CD3G, CFLAR, KIAA0040, NUCB2, H4C3, UBAP2L, PPP1R35, GLIPR1, EZR, ADD1, PSAT1, MAP7D1, AAGAB, VEGFB, YWHAZ, RCBTB2, HPS1, MYC, DCUN1D1, YWHAB, FTH1, CISH, TOMM20, B2M, ERGIC3, MT-ND4, SP100, SLC2A4RG, ACSL6, FURIN, TDP2, FAU, CKS1B, CALM2, RPS11, P2RY8, LGALS3BP, ATP5PB, ISCU, H2AZ1, RPS16, MAP2K1, RNF213, WSB1, CLIC1, RBX1, XRN2, NUP50, APRT, PAN3, ATP5PF, CFAP20, RPS25, PSMB8, NBEAL2, HLA-E, ATP5MJ, RPL39, CHD3, SP110, EID1, ARID5A, HCLS1, XAF1, GRAP2, COX7B, HNRNPM, CCNH, TPM3, CYSLTR1, MT-ND3, UBXN1, CCNG1, IL4R, CD7, HPRT1, CPNE3, TAPBP, NFKBIL1, MYH9, RPS19, FAM162A, ARPC4, EBPL, ICAM2, CCR5, MGMT, HDAC5, FCMR, GBP1, ARHGAP25, AP2S1, PSMB1, HLA-C, ICAM3, LSP1, RGL4, APIP, NLRC5, ROPN1L, HLA-DRA, NSMCE1, GLRX, VTI1B, ANKRD44, PTGER2, ANXA1, RASAL3, MYL6, ARHGDIB, ACTG1, DAXX, NAA20, BUD31, ACTN4, PA2G4, PCSK7, CORO1A, APOL6, RPL11, HMGB1, SFPQ, AHNAK, MAL, GPRIN3, COPE, ATP5F1E, STMN3, PSMA4, ARID4B, ANP32E, SYNRG, RPS12, IPO5, PLCG1, TMSB10, RPL10A, SATB1, HNRNPK, RPL19, KHDRBS1, LEPROTL1, C1QBP, LCP2, JPT1, TIMM13, TRAPPC6A, GIMAP4, LDHA, H2AC20, YPEL3, TMEM65, SRSF3, PSMB3, ODC1, RPS14, PPP1CA, LY96, PYCARD, SELENOT, MMP24OS, ZNF101, GAPDH, CBR3, CAPZA2, MT-ND6, MSN, RAN, ADD3, BCL2L1, CTSA, NCF4, CHORDC1, SUB1, TNFSF10, BZW1, BTLA, FAF1, SOCS1, ZEB2, TRABD2A, NPC2, RPL12, ITPR2, SREK1IP1, CYTIP, PARK7, COXFA4, VDAC2, RPL10, BST2, ATP5IF1, SLC25A6, NONO, SMAP2, ACAA2, MAP2K2, UQCRQ, XRCC5, KCNA3, AGPAT5, THOC7, GNAS, CCT3, HSP90AA1, RAC2, SERPINB1, SERF2, SAP30, TSPOAP1, EEF1B2, RPS15A, RPL37A, GSTO1, REX1BD, MRPS7, GSDMD, SOS1, ZDHHC5, PDCD4, RNF157, TMEM18, ANXA6, PLAAT4, SEM1, RPS29, IFITM1, RHOH, XRCC6, TMEM70, POR, SUMF2, RPS13, HLA-A, POLR2L, RPS8, BRK1, ITM2C, PRP4K, RPL24, SYNE2, RPS28, RPL35A, IQGAP1, HSP90AB1, IQSEC1, NDFIP2, KDM1A, C12orf57, NME1, ATP5MG, PRMT7, ACP5, CHCHD2, SNX18, LSM3, TPT1, ADAM19, ABRACL, CCT6A, H3-3B, RPL8, FKBP3, AKTIP, BCL11B, CDC42, RPL18, TADA3, TACC3, CYBC1, SRGN, RPS23, MYL12A, USP15, CD2, GPX4, RASGRP1, SRSF11, MRPS12, SLC3A2, HSPA8, RETREG3, ARPC1A, UBTF, SP140L, RNF125, NFKB1, NUCKS1, NEDD8, JUN, H1-10, XPOT, HNRNPA1, RPS4X, CSF1, COPS9, RPS18, TLN1, SMIM29, BCAP31, VMP1, NDUFA11, ANXA2, LGALS1, LRRN3, ARF6, SPINK2, RPL26, TPP1, ETFB, TOMM7, ZAP70, TMBIM4, TRIR, PEBP1, MRPL42, RPL34, MCRIP1, COX6C, SRGAP2, DPP4, SEPTIN7, DOK2, JAK3, MAZ, PGK1, PSME1, PKM, SRRT, PIK3R1, RNF145, RBM38, CAPZB, PRELID1, PTPRN2, LSM6, TUBA4A, VAMP8, BAZ1B, CYLD, FKBP1A, TSC22D3, NDUFA12, UBB, SELENOW, SFXN1, SRSF2, ETV3, GON4L, S100A4, DCXR, TLE5, PRDX5, RPLP1, SLC66A2, PSMC5, RPS27, DNAJC15, DDX60, PCBP1, HSPH1, ROMO1, SLF1, TMSB4X, SAMHD1, APOL3, ARPC3, SCAMP1, ETNK1, RPL6, SMG1, NDUFB3, GIMAP7, GMFG, THEMIS, HSPA1A, CFH, RESF1, NACA, USF2, HNRNPA2B1, SEPTIN6, CSDE1, ZNF383, PTPN6, RUNX1, NDUFB10, CD2AP, BATF, PMAIP1, SOCS3, GPX1, RCAN3, STK17B, TSPO, KLF10, HOPX, RPL41, MED4, GIMAP1, PSME2, STARD7, MRPL54, BTG1, ANAPC15, CITED2, RAB10, DNAJA1, CD53, RPS7, CD3D, TIPARP, ARRDC3, RPL13, KDELR2, CD37, AIRE, ZNF791, HLA-DPB1, BRI3, DDIT3, GNG2, IFI6, DYNLL1, LSM7, HSPE1, SH3BGRL3, TSPAN32, NDUFA2, IK, CLSTN3, GZMM, TOP1, RPS27A, LDHB, SNX20, DDIT4, GIMAP6, H3-3A, IFI35, SRSF10, EIF1, IL32, ZNF581, PABPC1, SELL, CCNB1IP1, RPS15, PSMD1, CDC37, PFN1, PSMA5, CD96, CCAR2, PAIP2, CCDC107, ANKRD11, AKNA, ANP32B, MT-CYB, HAPLN3, ALOX5AP, SRP14, PTPRC, GZMA, PARP9, MICOS10, NDUFA1, LCP1, POMP, NDUFB8, SNAP47

Column: mmc3.xlsx-HIV_neg_Cluster3-gene
Genes (1088): RPS2, CD53, CD47, IL32, GALNT10, ATP5PB, RPL29, UBC, ZNF766, NAA10, HTATSF1, INPP5D, RBM12, EWSR1, NDUFA3, MYLIP, TRAPPC6A, RAB21, PRELID1, BAZ1A, CCDC86, WASHC3, RECQL, HSPA8, NDUFC2, TXNDC9, MVP, ZMAT3, IFITM1, MYL12B, ERN1, ARHGEF6, TFAM, PQBP1, SERPINB1, CCAR1, TPM3, LCP1, EPS15, NUDT4, CCDC12, ITK, CD81, XRCC6, ZNHIT1, SEL1L3, TPM4, RPS11, VHL, MT-CO3, RNF166, LTB4R, CFL1, PYM1, IL2RG, CALM1, MAF1, IRF2, SELENOW, RPS23, NHERF1, TRIP12, JPT1, MT-ND4L, GADD45GIP1, PPP6R3, C1GALT1C1, AP1S1, ZFAND2B, TBC1D10C, SEPTIN1, DDX3X, GPR68, WDR1, GBP4, BLOC1S1, RPL26, H2AJ, RPS13, NARF, SSR2, GZMA, ACOT8, OSTF1, ZNRF1, DDHD1, SNRPD1, CYBA, LUZP1, RPS12, PPP4C, BECN1, COPRS, GTF2A2, CHLSN, CORO1A, MT-CO1, NOP53, IRX5, ELOB, TOR1A, ADAM19, EIF5B, PRMT7, CMTM3, H3-3A, MPC2, ZNF655, XRCC5, DDA1, GPX4, USP15, LDHA, PPP1CA, SNRPG, MIIP, TSLIG1, EEF1D, RAB33A, MBNL1, SLC2A4RG, DIAPH1, HAPLN3, MAP3K8, MRPL41, GTPBP1, RPS20, SELENOT, PRKAA1, RPL28, BRK1, MXD4, RPS7, ASXL1, RGL4, TIMP1, RNF125, ARHGDIB, RAN, KDM1A, CTDSPL2, ACIN1, HERPUD1, EGLN3, PEBP1, GIMAP6, RSAD2, AAMDC, DPP4, RPS6KA3, PREX1, TLN1, MED4, SMCO4, RHOF, CYLD, TNFRSF1B, DCUN1D1, SPCS3, LMNA, BICDL1, RPS27L, RPL11, PRPF8, COX6C, FKBP3, SRA1, HSD17B11, STIP1, SOCS3, ALKBH7, CGAS, TPRG1, AMDHD2, CNOT1, FAM91A1, PTGES3, UBA52, ZNFX1, LGALS1, TIMM8B, CYSLTR1, RAB27B, SEC14L1, NMI, IMMT, GBP3, PARVG, ITPR1, RPS16, BZW1, COMMD7, CD37, NME1, SMDT1, COX5B, SYTL2, NEK7, RASSF5, BST2, MAPRE2, SOCS4, SUB1, ODC1, TACC3, PSME2, HMOX2, ELOC, EVL, PTGER3, ATF6, ZNF668, LRRN3, RPL23A, PRKCA, YWHAZ, BRI3, IL2RA, PSTPIP1, NRDC, PHTF2, CKLF, PCSK7, CAMLG, PRKX, USP16, ESYT1, OAS2, CHURC1, EIF6, ZDHHC13, TMEM147, CD7, DDB2, FHOD1, RPLP1, TXNL1, SYTL3, APOBEC3C, NEDD8, YARS1, ITPR2, CLIC1, CYTIP, CLTA, GEMIN7, ARPC5, VEGFB, APOL6, RNF157, RBX1, TIPARP, CASP1, DDIT3, HBS1L, CXCR3, ERH, UQCRQ, TRAPPC6B, MRPS18B, MANF, CFH, GIMAP7, LATS1, PRR13, HK1, SSR4, RPL9, LPCAT2, CDKN2A, JAML, EIF3H, RYBP, UBL5, PPIA, CSF1, COX7A2L, MKLN1, HNRNPD, MRPL54, NICOL1, HSP90AA1, ARLN, BAG6, PPP1R3F, CD2BP2, SYAP1, MKNK1, RUNX1, CHMP2A, TMEM156, PTGDR2, AIF1, COXFA4, EIF5, ANKRD11, HERC1, WAS, RPS27, PARP14, MFHAS1, SAT2, RPL14, PIK3R1, CDKN2C, PPHLN1, PSMA5, ANXA1, ITGB7, TESPA1, AP3M1, SH3BGRL3, RTF2, TASOR2, CFLAR, H2AC25, ARPC5L, LSM3, RPS27A, TLE3, TUBA4A, BTG2, NCF4, STT3B, GGA2, WASHC4, CDK2AP2, RHOU, CTSB, CITED2, GPRIN3, ID2, MCTP2, H2AC6, DNAJC7, MTERF4, RPL37A, PTPN6, UBE2L6, ATF4, MRPL20, ARPC1B, NDUFS5, BCLAF1, NACA, RPS5, ISG15, SEPTIN11, COX8A, ITGB2, ARPC3, BTG1, ABHD14B, STIM2, NDUFB10, HNRNPH1, VAMP5, GMFG, CKS1B, MYO1F, MRPL18, ATP5PF, STOM, PPP1R9B, SEPTIN9, NTAN1, MED11, MDM2, COX7A2, TMEM167A, SERP1, UBXN1, PPDPF, CD84, BCL3, RPS6, RPL5, NFKB1, AKAP13, NDUFS3, PPP1R14B, HNRNPAB, POLR2H, PPIG, KDELR2, PSMB3, GBP1, RPS3, RPL12, IFI16, SBNO2, GZMB, CCT4, ECI2, POP5, SEPHS2, PDE7A, PARP11, PXK, PLPP1, CCT5, HDGF, ZFYVE28, CD3E, C12orf57, ATP5MF, TMEM14B, KPNB1, DNPH1, ZBTB11, YWHAB, RPL8, TUBB4B, MAGEH1, METRN, CD38, HINT1, ZBP1, IMPDH2, DNAJC4, ACOT7, FUS, CLDND1, ATP6V0E1, GTF2I, GSTO1, API5, KLF13, C12orf76, JAK3, PRKACA, IFNL1, SAMSN1, RPL24, NDUFB8, NBR1, ARL6IP5, UQCR11, VCP, CYRIB, CCL5, DCAF11, HMCES, JAKMIP2, HSPE1, FRMD4B, TACC1, FNBP1, PSMB8, NDUFA12, STUB1, ZDHHC20, GRB2, UGP2, RAP1B, DNAJC8, PRDX4, METTL16, RESF1, RPS28, FOXP1, CARD16, ATP1A1, RELL1, FRYL, OSBPL8, PRKAR1A, SLFN5, SACM1L, SLC16A3, UBASH3A, AAK1, CMTR1, TNFSF10, TP53BP1, ERP29, ANP32B, PIK3C3, XPOT, ARID5B, MSI2, COTL1, MAPKAPK3, RPS21, NDUFA1, INPP4B, RPS9, MPST, HLA-E, PYCARD, HNRNPA1, EPSTI1, GLG1, CST7, AHSA1, AURKAIP1, ATP5F1C, SRP9, MID1IP1, LCK, STK17B, SAMD9L, CD3D, TRIAP1, CEP68, SEPTIN7, RPL18, MR1, ATXN7L3, CCNI, PABPC4, COA4, PDIA6, HSPA4, H4C3, SRSF5, RPL36AL, MAGOH, SNRPB2, EIF4A2, PKM, SSR3, DERA, GSTK1, RPL34, DDX5, APRT, TMEM106B, TWF2, NUDT1, DBI, GRAP2, PSMC1, ERO1A, DDIT4, TRAFD1, MOB1A, ASCC3, RPS3A, ACTN4, ETFB, NDUFA6, FKBP1A, VAMP8, DYNC1H1, KATNBL1, TIAM1, NFYB, HNRNPF, OMA1, TOLLIP, RPL35A, RHOC, ATF7IP2, ATF6B, CCR2, PDE3B, RPLP2, ZC3H18, EBP, NKG7, MT-ND1, BATF, TOP1, STAT1, ACSL6, ROMO1, SLC60A2, SRSF6, MICU2, SERPINB9, KDELR1, MYC, RPS18, TAPBP, UBB, UBE2L3, POLR1H, ABI3, SPTAN1, RPS8, ANKRD35, GFM2, FAM53C, PSMD2, H1-10, PRKD3, FTH1, PHLDA1, ANP32E, SLC25A6, COPS4, UBL7, PMF1, CDC42, MCRS1, RBM25, KIF16B, RNF167, SAMHD1, PTPRJ, FTL, DENND2D, CCR4, PNP, TOP2B, ELP1, PSMD14, MED31, CDK12, DNAJB9, IKBKE, BRPF1, RASGRP1, H2AZ1, IQGAP1, SAMD3, SYNCRIP, BCL11B, ACAA2, WBP11, RAB1B, SMC5, POLB, PAK1, PTPN11, JUN, RAB11A, GFUS, APOBEC3G, IKZF1, C16orf54, SCAMP2, E2F3, RPL13A, MT-ND4, CD4, HEG1, CARNMT1, OSM, RPSA, ACTB, EMSY, RRP36, GNG2, ARHGAP30, CDK11B, PARK7, VASP, HNRNPU, RPL41, SSBP4, RPL10, CDC14A, IFT20, AP2S1, CCND2, BCL2, C15orf40, KLHL24, EEF1B2, PARP9, PAIP2, BTF3, HLA-DPA1, APOBEC3H, XRN1, BMS1, PSMD3, IL13, ANTXR2, ETV6, CLTB, PIM1, GATA3, PRRC2C, VMP1, APOL2, ST6GAL1, PNN, HCLS1, IL4R, EIF1, HOPX, GPR171, MCRIP1, AHNAK, FBXL17, RPL7A, EID3, DNAJC15, LY6E, RFLNB, PA2G4, ADAM10, RPAP2, CORO7, DCXR, MARK2, XRN2, RBM3, SH3BGRL, RPL13, GFOD2, SLC25A5, PPP1R16B, SRP14, IRX3, PRDX2, IFI6, NRP2, DOCK9, HNRNPK, LCP2, PALM2AKAP2, PSMC6, APMAP, OAZ1, S100A10, S100A4, RPL30, EPRS1, CANX, TRIR, USP38, PFN1, GLIPR2, COMMD2, ACAP1, DOCK2, MOB3A, PTPN7, GPN1, AGTRAP, POLR2J3, FCMR, PPIL3, APBB1IP, BBLN, HYCC2, CDC73, TSPAN5, UQCR10, JUNB, MBD2, PSMD6, EIF3A, EIF3E, FLT3LG, KRT1, DYNLL1, HNRNPM, DDOST, LIMA1, SESN1, CTSC, PPID, RPS25, SNX20, LSP1, NCDN, TMEM258, TOMM7, MRPL28, STMN3, CENPX, NPM1, EML4, E2F4, DPH5, TOMM20, SPRING1, TNFRSF11A, CEACAM1, ICOS, EEF2, DUSP6, CISH, MCL1, CPNE3, NAP1L4, GYPC, SNX18, C12orf75, ATRX, EYA3, XAF1, BHLHE40, S100A11, NEDD9, ARHGEF3, SEPTIN6, CAPN1, RPL38, DDX60, B2M, HEXD, KAT2B, PSMB1, BAX, SRSF3, MRPL15, UBE2M, TRIM38, SFPQ, NFKBIZ, BSG, NDUFB1, POMP, RPS14, TPI1, CD63, RPL37, SQOR, TGIF1, GCHFR, ARPC4, HSPA1A, MSN, ATP5IF1, EMC10, ATP8B4, RPL3, ATP5PD, SERF2, CAPG, TXNIP, SIT1, YLPM1, CDK6, PLAAT4, PPP2R5E, TM7SF3, PDE4D, DTX3L, C3orf18, TMEM273, SLC39A8, AP4M1, EMB, IFITM2, STAMBPL1, SLC3A2, ATP1B1, ZFP36L2, EIF3D, PDE4B, TRAM1, PTPRC, FAM162A, CHCHD2, MYCBP, RPS4X, CCT6A, GPX1, H2AC20, LIG4, IL2RB, CLSTN1, HSBP1, RPL19, ALOX5AP, CREM, TGOLN2, RPS10, LAMTOR5, FRMD8, RPL39, FASLG, PRRC2B, GRN, HNRNPH2, POLR2L, KIF3A, VBP1, CNPY4, RFNG, CCR5, ICAM3, CHCHD1, SOCS1, USP34, PTMA, DOK2, ANXA6, HTT, CHST12, MYH9, VPS4B, MYO1G, PSMC3, C15orf61, RPL15, NDFIP2, SOS1, DGCR6L, FAU, GPAA1, PRP4K, SARAF, TNRC6B, DNAJA1, CDS2, KDM5A, RETREG3, HSPA5, IK, JAK2, PSMD1, CCND3, GLS, HLA-DPB1, ADAR, RBM5, ARHGDIA, TSC22D3, ENO1, RAB11FIP1, PBXIP1, CEBPB, PSMB10, CCNB1IP1, EIF3F, TRDMT1, OSTC, FURIN, BRD8, NAP1L1, ATP11B, LAMTOR4, GNA15, ATP5F1E, NIFK, IGF1, MYL12A, MRPS23, RACK1, NDUFC1, TKT, RPS15, PTPN9, MCUR1, HNRNPA2B1, PGK1, ZDHHC4, RASGRP2, CCR1, ACP5, FKBP11, UBLCP1, EID1, PSMB6, RPS24, OXA1L, TMEM50A, TFPT, ZDHHC5, LGALS3BP, CEACAM21, SUMO2, PLCG1, HLA-C, TXNDC17, TUT7, RPL27A, TTC39B, TMEM160, REEP5, MT-CYB, TSNAX, ASXL2, TPX2, RAC2, IL18R1, HLA-A, RNF213, RPL27, IL12RB1, SNRPC, N4BP2, MACF1, TPT1, SYT11, RPL36, IQGAP2, HSPH1, RRBP1, DENND1B, CYFIP2, ARPC2, HLA-F, DNAJC17, LY9, PTP4A2, THEMIS, RBM8A, SRGN, ATP2B4, NCOA4, PSMD8, GOLGA8B, GTF3C6, CAP1, CDC37, MIDN, MBTPS1, GPATCH2, MYL6, HLA-DQB1, ZNF581, C1D, DOCK8, SP100, GOLGA8A, TCF7, SRSF2, MAN1A1, UBR1, NPC2, ARID4B, EIF4G3, RHOH, TNFAIP8, NDUFB3, CAB39, GUK1, PLP2, TMSB10, STX4, SKA2, CD52, RPS29, ALYREF, DLD, SCAND1, EEF1A1, ATP6V1F, SP110, NDUFV2, SPN, SFXN1, HSP90AB1, NDUFB11, RPLP0, SRSF9, MED14, GLRX, GNAI3, ACTR2, PTGER4, RARS1, GZMM, SYNRG, EFCAB14, ACLY, CALM2, IL7R, RPS15A, TADA3, ARF6, TYSND1, PABPC1, ACTR3, PSME1, BUB3, CAPZB, HNRNPA3, PHRF1, PHF11, MT-ATP6, VARS1, CHD3, CD3G, RPL32, HELZ2, PTPRK, MT-ND6, RAP1A, CALCOCO2, TBL1XR1, RGS9, NCKAP1L, SEMA4D, FNDC3B, IL27RA, EFHD2, NCOA6, EP400

Column: mmc3.xlsx-HIV_neg_Cluster4-gene
Genes (97): NCOR2, ARPC5, HOPX, SP110, DIAPH1, GNG2, LMNA, KPNB1, S100A4, BRD4, PTPN6, NIPBL, TRPV2, MT-CYB, RPS23, HLA-DQB1, GZMA, FKBP1A, RPS4X, TNFSF10, LTB, RNF213, FAHD2A, MSN, DUSP5, LGALS3, CLIP1, BAX, ID2, SMAP1, JUND, PLAAT4, EMP1, GPRIN3, LCP1, YWHAZ, TAPBP, HMGB1, HLA-DRA, GPX1, H2AZ2, EMB, SUSD3, ASB2, CARD16, RPS20, FTL, BATF, ACTR2, RPL32, ABHD17A, AUH, RPL14, MT-ND1, RPLP1, SYNE2, CPT1A, ARHGAP30, RPL26, EEF1A1, ELAC1, RPL15, S100A10, JAK3, RPL5, TRAT1, CFLAR, RPL10, STAT1, HSP90B1, MAL, TIAM1, RPS6, RPS3, RPS7, MT-ND6, SBNO2, COX7A2L, RPL13A, RPS15A, SFPQ, THYN1, RPL7A, TPT1, BTF3, RACK1, LITAF, HDGF, CITED2, HLA-DPB1, MT-CO3, RGL4, NOM1, BNIP3, KLF2, HDAC7, MB21D2

Column: mmc3.xlsx-HIV_neg_Cluster5-gene
Genes (37): SRGN, IL32, HPGD, CBX5, FAF2, SUMO1, MYL6, ETFB, PARP1, RPS15A, EIF1, FTL, RPS13, UBB, RPL36, NCF4, RPL37, UBE2D2, TRA2B, FURIN, HNRNPA1, RPS7, TXNIP, GIMAP7, BRI3, ATP2B4, MT-CO3, CCNI, HLA-DQB1, GPX4, HSP90AA1, LDHA, ANKRD11, ATF4, RO60, PPDPF, TNFSF10

Column: mmc3.xlsx-HIV_neg_Cluster6-gene
Genes (21): TIMP1, NTAN1, ARHGDIB, NDUFB8, TXNIP, FTL, RPS15A, HLA-E, TNFSF10, RPL36, RPS21, RPL30, GIMAP7, CFLAR, RPL41, TPM4, EIF1, GPX4, IL32, PPDPF, RPL10

Column: mmc3.xlsx-HIV_neg_Cluster7-gene
Genes (12): RPL41, SRSF2, HSPA8, HNRNPM, RNF213, PPDPF, PGAM1, SRGN, IL5, IL2RA, MT-ND4, CCND2

Column: mmc3.xlsx-HIV_pos_Cluster-gene
Genes (170): XRN2, FTL, PSME2, FAM162A, TIPARP, MT-ND4L, FURIN, CORO1A, UBB, RPS13, YWHAB, RPS15A, RGL4, TNFSF10, RPL38, LCP2, GBP1, ALOX5AP, H3-3A, SLA, EIF1, SERF2, CAPZB, SOS1, RPS27, CPT1A, PTPN6, COX6C, ACTB, MSN, ARRDC3, RPS29, RPL32, UBE2N, FKBP1A, KDSR, MT-CO3, RUVBL1, ATP5F1E, HSPH1, BATF, H2AZ1, MDFIC, ANXA2, COX8A, TPM3, CASP8AP2, MRPL20, ANXA1, SYNCRIP, MRPL54, HLA-E, JUN, HNRNPA1, PSMB3, ARL6IP5, RPL30, GMFG, EAPP, FUBP1, ARHGDIB, CLU, IKZF1, TMA7, S100A11, SEPTIN9, TALDO1, SAMSN1, RPL41, MBNL1, GATA3, CFL1, MAN1A1, RAC2, EID1, HMGB1, NDUFS5, NHERF1, CISH, MT-ND5, PRDX6, ZNF101, APOL6, ZNHIT1, KLF12, PPDPF, HOPX, MT-ND4, RBM48, RPS5, GZMA, HLA-A, CYBA, SP110, ZMYND8, TMEM167A, RBM25, PFN1, PKM, PTPRC, S100A4, ARPC3, DPP4, TPM4, MT-CYB, GIMAP4, GPX4, PGK1, SLC35E1, IL32, HNRNPM, DYNLL1, MT-ND1, RPL8, GZMB, IL4R, LCP1, MOSPD3, POLR2L, ATP5MG, ATP2B4, RPLP1, HLA-DPA1, TMSB10, CD7, CD3D, KHDRBS1, TBK1, SPTBN1, BRI3, SPAG7, FTH1, TXNIP, MT-ND3, CD53, RPS28, ARHGEF2, TMSB4X, HIF1A, GIMAP6, SOCS3, MACF1, HCLS1, SSBP4, ZC3H6, SLC3A2, ICAM3, EBPL, AKAP13, SNRPC, RNF213, NUCKS1, NEDD8, ATF7IP2, PTPN7, CFH, TIAM1, LPCAT3, MYL6, MT-CO2, PLAAT4, H1-10, HARS1, ACTR3, GIMAP7, NDUFA12, ARPC5, CHURC1, NDRG1, TMEM71

Column: mmc3.xlsx-HIV_pos_Cluster1-gene
Genes (160): XRN2, RPS5, RPL38, MT-ND5, HCLS1, AGPAT5, ZNF101, MAN1A1, NEDD8, CPT1A, PTPN6, RBM48, KDSR, GIMAP6, TPM3, CYBA, GZMA, LPCAT3, IKZF1, MACF1, PSMD8, PTPN7, RPL8, MRPL20, TMEM71, TBK1, FTH1, CHURC1, HLA-A, UBB, RAC2, TPM4, MT-ND6, MT-ND1, SOS1, SNRPC, HOPX, NDUFS5, HMGB1, IL4R, RPS29, NDRG1, CASP8AP2, CFL1, UBE2N, SLA, SFXN3, GPX4, RPS13, EBPL, HSP90AA1, CFH, ARL6IP5, ACADVL, SIPA1L1, NCOR2, CD40LG, POLR2L, PTPRC, PGK1, NUCKS1, COX8A, EAPP, SPTBN1, DYNLL1, ABHD17A, HNRNPM, RPL30, ACTB, NIBAN1, YWHAB, RCAN2, CLU, LCP2, ANXA1, TALDO1, S100A4, DDIT4, RPS28, ATP2B4, MT-ND3, RNF213, GZMM, NDUFA2, DUSP5, PNN, ZNRF1, GNAI3, PLAAT4, ALOX5AP, SEPTIN9, EMP1, SYNCRIP, TIMP1, RBM25, ATF7IP2, CAPZB, LCP1, TMEM167A, GATA3, KLF12, KLF2, MBNL1, RPS15A, RASGRP1, HSPH1, C12orf57, H1-10, MYL6, SSBP4, HLA-F, ZC3H6, PRDX6, FAM162A, ANXA2, ZMYND8, HLA-DPA1, PKM, JUNB, MT-CO3, RNF157, RPL32, ARRDC3, AKAP13, PRPF38B, SP110, DUSP6, MRPL54, ICAM3, SPINK2, PFN1, TNFRSF8, H2AZ1, TMSB4X, HIF1A, MT-ND4L, MT-CYB, TIAM1, ZNHIT1, GBP1, FKBP1A, APOL6, FTL, TNFSF10, NFKBIZ, GIMAP4, RUVBL1, ADAM19, LRP5, SAMSN1, KHDRBS1, RPS27, ARHGEF2, SPAG7, ABCD2, MOSPD3, HARS1, TPD52, RGL4, GZMB

Column: mmc3.xlsx-HIV_pos_Cluster2-gene
Genes (17): TXNIP, ARHGDIB, PPP1CA, TMSB10, UBB, PFN1, CFL1, GZMA, ACTB, CORO1A, LY6E, MT-CO2, CAPZB, FTL, EIF1, CNBP, RPL41

Column: mmc3.xlsx-HIV_pos_Cluster3-gene
Genes (65): RPS12, RPL38, HNRNPA1, PABPC1, GMFG, LGALS1, RNF213, CLIC1, RPL37, NDUFC2, RPS23, EMP3, RPS13, TXNIP, RPL12, RPS8, HSP90AA1, RPS2, RPLP1, RPL30, TMSB10, EEF1B2, MYL6, RPL13, RPS15, PTPRC, HNRNPA2B1, RPL23A, TSPO, CORO1A, TOMM7, RPS18, RPL36, RPS10, RPS15A, RPL14, RPLP0, RPS28, IL2RG, RPS29, TAPBP, ARPC2, RPS11, RPS27, FTL, TPM4, ARPC5, RPL41, TPT1, TMEM50A, ICAM3, ATP5F1B, CD3D, ALKBH7, JPT1, LDHA, FAU, SH3BGRL3, RPS16, CD3G, GPX4, RPL11, S100A4, HMGB1, EIF4A2

Column: mmc3.xlsx-HIV_pos_Cluster4-gene
Genes (36): RPL35A, TPT1, EEF1A1, RPL28, CD52, HOPX, NME1, RPL14, PPDPF, AK3, HLA-A, HNRNPM, INSIG1, RPL34, SMARCC1, RPS14, SRRT, YY1, RPL31, SLC25A6, CAPG, F2R, JUND, PRDX4, TEX264, PTPN6, SFPQ, HNRNPK, RPS23, MSN, MT-ND1, TPM4, RPS29, MRPS7, ITM2A, ZFX
